Paper: PMC13678884
Gene lists read by software from the paper's tables and supplementary files (Rummagene). Names were converted to human gene symbols, whatever the organism studied; row order is not kept.

Column: 12575_2026_355_MOESM1_ESM.docx-0-Genes
Genes (13): C3AR1, CD36, DNAJC3, FTL, GAPDH, GBP2, GLIPR1, GPAM, NNMT, PELI3, RNF144B, S100A8, VSIG4
